Source: Rummagene, which extracts columns of genes from supplementary tables. Genes are given as human symbols even where the study used another organism, and not in the table's order.

Genes (61): ADRA1A, ALDH3A1, ANKRD45, ANXA10, AVPR1B, BMP6, C5, CARD14, CD1E, CD274, CD300LG, CIT, CXXC4, DRP2, EPYC, FBN2, FGB, GALNTL6, GDF5, GFRA3, GRK1, HAS3, HLA-DQA2, HNF4A, KCNF1, KIAA0319, LAIR2, LY6D, MEGF10, MEIOB, MMP13, MUC13, MYCN, MYO3B, MYT1, NECAB2, NPBWR1, NPC1L1, NR1I2, NRG4, NTNG2, ODC1, PLAU, RERGL, RHOV, RIMBP2, RSPO2, RTN4RL1, SCN3A, SEMA3A, SHISA3, SLC30A3, SLC39A5, SLC5A12, SMIM33, STUM, TSPAN11, TSPAN8, UCN2, UCN3, VSIG1
Column: supplementary_materials_bbaf735.docx-6-Gene_symbol

Paper: PMC12814971
